Paper: PMC6418223
Gene lists read by software from the paper's tables and supplementary files (Rummagene). Names were converted to human gene symbols, whatever the organism studied; row order is not kept.

Column: 41467_2019_8961_MOESM4_ESM.xlsx-default-Unnamed_1
Caption: hRPCs, we identified a cohort of immune- and inflammation-related DEGs (Fig. 9c, Supplementary Data **2**)  Supplementary Data 2
Genes (701): CCL16, SPN, NFKBIA, MMP12, ICAM2, IL1R1, IFNGR1, PIANP, TNFRSF11B, SPNS2, KIF2C, TCF21, F11R, PRDM1, RET, THEMIS2, HSPA6, CPLX2, HOXB4, SLAMF7, LAG3, CYBB, LEF1, AHSG, PRLR, LRP5, HIPK2, FKBP1B, CTSS, IL2RA, TTR, PLA2G3, GBP6, APBB1IP, SUSD4, IGF1, TIMP2, POU2AF1, STK10, TNFSF18, CGAS, WNT10B, DPP4, ZNF16, STXBP2, LGR4, NGFR, NOTCH4, ZC3H12A, SFRP2, EPHB1, TSHR, PTPRZ1, HPRT1, ARTN, FBN1, PPARGC1B, PIK3CG, VAV3, CNR1, TP73, DDIT4, ACE, CD44, PF4V1, ICOSLG, LFNG, NHLRC3, A2M, TRPV4, RGS1, JAM2, UBASH3B, CCR1, RIPK2, DNAI4, CCL5, SSC5D, SHMT2, HAVCR2, ITGA9, GALNT2, FUCA2, TAB3, PDE12, DSP, DCST1, STOM, COLEC12, MB, SDC2, CHD7, FZD7, THBS1, TNFRSF1B, PRDX4, ECM1, KLF2, SERPINB1, HOXB3, CASP1, AQP4, ICAM1, TRIL, ADD2, PLA2G10, SDHAF4, HLA-F, GPAM, F2RL1, CHGA, FYB2, SLC8A3, CRISPLD2, KCNJ8, CA2, CEACAM1, ICAM5, RPS6KA5, SYK, IRS2, ENPP1, HDAC9, RASGRP4, ITGB5, ADSS1, IKZF3, IL18R1, TNFSF12, TGFB3, CXCL12, SERINC5, SLA, FLT1, FZD8, TNFSF9, HRNR, IL7, TMEM176B, OLR1, RELB, DPP7, CYFIP2, GPR68, SPINK5, PDGFB, C3AR1, IGLL1, KLK7, PLA2G1B, AP1S2, EFNB3, NEDD4, ESCO2, LYN, SELL, IL20RB, TCIM, BCL2, RAB37, NKAP, ITPKB, SH3PXD2A, FAS, STYK1, GBP3, PROCR, MUC20, CD207, PYCARD, GPLD1, RAP2C, KIRREL3, TNFRSF11A, TLR4, CTSV, LMO1, IL12A, ADGRE2, AMPD3, HOXA3, TNFRSF8, CARD9, IGF2, KIF11, HMOX1, IFITM2, SOX13, C7, CD38, CTSL, PLA2G6, CD209, VTCN1, CD74, FCAR, ANLN, CD274, ADORA2A, EDN1, THBS4, NR4A3, TNFRSF21, RIGI, PIK3R1, HLA-DQB1, TAP1, NLRP12, NCAM1, FGB, CD59, ADM, SPON2, TRIB1, ITGA6, TSPAN2, PLAU, PLD1, APOB, PTPRO, CX3CL1, ONECUT1, LDB1, MUC19, RASGRP1, TNFSF10, DSN1, IFI16, HLA-DMA, CD70, CHRNA7, TNFSF13, TGFBR2, MASP1, ARHGAP9, EPHB3, PAG1, TNFRSF10B, VEGFC, RFTN1, GPSM3, WNT2B, MATK, FCGR2A, NDRG1, STING1, ENPP4, MVP, NFATC2, BAIAP2, FANCD2, SMPD3, APOBEC3G, PGC, CMKLR1, CDKN2A, BMP6, IKZF1, SERPINB9, CD200, CENPE, CCL3L3, EDA, SSBP3, TBC1D10C, CCR6, ZP3, ESR1, INPP5D, GSDMD, KIF15, LRRK1, HHLA2, MNX1, IL6ST, POU2F2, PRG4, APLN, PAX5, CAMK4, PKP1, LTB4R, SAMHD1, VCAM1, RFTN2, ACP3, IFNLR1, CD300LG, BST1, LHCGR, BRCA2, EPX, SMPDL3B, KIF23, SKAP2, IMPDH1, CCR5, PLCL2, PELI2, PLEKHO2, B2M, PTK6, IDO1, ELF4, ACKR2, TRAFD1, CHRNA4, HES1, KLRF1, BST2, KIF4A, BANK1, HLA-G, DAPK1, CLEC2B, TNFAIP3, CTSF, IRF1, IL33R, DOCK8, ATP11A, EFNA2, RSAD2, NR1H4, SNX10, POMC, FES, CXCL2, EXO1, DHRS2, PRKCD, MT2A, CASP4, CACNB4, ZNF175, RNF125, AGPAT2, EVI2B, BCL2L11, SAA1, IFI35, NTS, NPY5R, HRH2, CMTM7, MUC5AC, NFATC1, ADAM8, ARRB2, PRDM16, LBP, CHRFAM7A, NLRP2, RACGAP1, BTN3A3, TIPARP, PSG1, SFTPA1, SATB1, GBP1, CH25H, PIGR, MME, CXCR4, HLA-DQA1, FCN1, SBDS, SLC7A8, RPS6KA3, DAPK2, CACNA1C, MERTK, NPPB, CHRNB4, TREM1, GAS2L1, SIRPB1, CFH, ISG15, ADA, SLC26A6, FLT3LG, FABP5, CYP26B1, TINAGL1, OSTF1, MYH2, HLA-DRA, C5, HHEX, COL2A1, MS4A2, GBP2, LAIR1, ITGA1, RAET1G, CTSZ, HCLS1, NBL1, TAP2, FGA, PRNP, CCND3, SECTM1, IL23R, LAX1, PODXL, CD40LG, HLA-DMB, RIPK3, TNFSF15, RBP1, PSMB10, FOXJ1, SH2B3, PIK3AP1, TMIGD2, GYPC, ETV2, SLC7A2, TGFBR3, PDE4B, RAB3C, HEXB, ADA2, MX2, DRD2, VSTM1, ITGAV, TOP2A, GATA3, IL17D, RHOF, POLQ, PLEKHA1, KIF26A, PLGLB1, VTN, AOC1, GLA, SELE, C1S, IL21R, CCNB2, GLI3, CYP7B1, RARRES2, NKX3-2, SIPA1L3, NLRX1, IL33, TNFSF14, GPR55, KIF18A, SCG2, IFI30, ITM2A, GPNMB, LGALS9, SLC7A5, MEFV, SCIN, HOXB7, KCNN4, TENM1, CXADR, INHBA, IL27RA, KLF6, L3MBTL1, CHRNB2, TRIM58, PAK3, TLR5, ALOX5, MAP2K6, SLIT2, STON2, HOXA7, PVR, ABCA13, ANGPT1, GPER1, HVCN1, TRIM38, MOSPD2, CD248, GPR18, FAM20C, TNFSF4, WASHC1, BIRC3, GREM1, TNFRSF18, GFI1, ERAP2, MEIS2, STAT6, IL1RAP, MUC7, KIT, HOXB8, CEBPB, KNG1, EDN2, CCL22, PLAUR, ARHGAP45, ARG2, TNFSF11, GPC3, TXK, CCDC88B, DOCK11, OAS3, CACNA1F, MST1, TUBB4B, CALCR, KIF13B, CSF1, BMP5, DMBT1, DSC1, L1CAM, ADSS2, ZFP36L1, SLA2, APOBEC3B, MYL11, TACR1, FOXC1, IL13RA2, SLC7A11, CCL2, SLC3A2, HLA-DRB5, AGBL4, SLC37A4, NLRC3, DYNC1I1, SNRK, OTUD7A, MGST1, WAS, ARHGEF5, IL32, ORAI1, ATP1B2, TNFRSF6B, TWIST2, CRIP2, GATA2, STAT1, PADI2, FRK, SLC16A8, PDPN, SNAP25, GPR183, CEBPD, IL1A, IRAK2, EFNB2, SOCS5, GGT1, CSF3R, IFI44L, MGAM, ANPEP, BTN3A2, KDR, RGCC, USP18, HLA-DPA1, CXCL3, EDNRB, FLG2, PTGDR2, LYZ, CR2, PRKCQ, FZD9, SDC4, ZNF385A, ADORA1, PRKCB, GMFG, PRKCZ, CEACAM8, RASAL3, TPD52, MPIG6B, CDKN1C, RAC2, BIRC2, CAMK2A, RUNX2, PGF, TNFAIP6, C3, IRF7, FZD5, MELK, LTF, RASSF2, IL10, MICB, DUSP10, SLC2A5, PDE5A, PDGFD, ALCAM, SBNO2, THBD, HOXA5, JAG1, RAB27A, ROGDI, SPTBN2, VAMP8, PODXL2, CCL28, ATG7, ITGB3, BPI, CCL21, CD68, GCA, EREG, HPX, OAS1, TLR10, TNFRSF10C, NLRP1, CD96, PF4, BDKRB1, IFIH1, MIXL1, PRDX6, ANGPT4, PTPRB, FYB1, HP, HLA-E, ROR2, TRIM22, PRKACB, LPXN, CARD11, CDA, GRB14, PTPRQ, ITGA2, AGBL5, SUSD2, MYB, KYNU, NPHS1, SELPLG, COCH, ATP6AP2, SLCO4C1, FCRLB, CR1, PITX2, RICTOR, TLR7, ATP8B4, CD34, COLEC10, IL15RA, HERC6, SOCS1, LGALS1, SIGLEC14, CLDN1, CTPS1, DLL4, NFE2, TEK, ULBP2, CD28, TFE3, ESAM, HAND2, KDM5D, PSMB9, ANGPT2, FOXF1, NLRC5, COL24A1, CCL26, RUNX3, ADIPOQ, ADAMTS13, PMAIP1, ALOX15, ARHGEF35, HLA-DRB1

Column: 41467_2019_8961_MOESM3_ESM.xlsx-全部-Unnamed_1
Caption: Supplementary Data 1
Genes (119): ISL1, SMARCD3, BRCA1, ABCA4, CRX, CALB2, MYL2, DRGX, HEY1, GBX1, USH2A, CALB1, RHOD, HNF4G, RXRG, SMYD1, RS1, PDE6H, WT1, CDH17, OTX2, LHX2, MAP2, SLIT1, ROM1, CDH16, GLI3, SOX11, CRH, IRX4, RORA, SIX3, VWF, MYCN, NR4A2, GYS2, CYP11B1, NRL, EMX1, EBF3, SFRP2, TULP1, BARHL2, PCP4, EN2, SLC1A3, CYP19A1, RORB, SCNN1A, XIRP1, POU4F1, RCVRN, MYL3, PHOX2A, NRN1, SOX9, GNAT1, DLX2, EN1, ATOH7, HES1, SNCA, OR4K13, PAX6, SOX2, SIX6, MYH6, AIPL1, GAD1, MB, MYO7A, NEUROD1, PRPH2, RAX2, DKK3, NR2F1, REN, KCNE2, GJB1, PIAS3, IRX5, HOXD9, NOTCH1, SCN9A, CCND1, GJB6, POU6F1, CYP2J2, PROX1, DLX1, ASCL1, DACH1, MSI2, MFNG, NR2F2, HOXA9, FZD3, HES6, STX4, MEIS1, POU4F2, OPN1SW, CSRP3, ALB, GNAT2, RBP3, IGF1R, HNF1B, MYLK2, PKHD1, MEIS2, NPPA, ARG1, THRB, GRTP1, POU4F3, MYC, NEUROD4, HEYL
